Paper: PMC8770986 (part 1 of 4)
Source: Rummagene, which extracts columns of genes from supplementary tables. Genes are given as human symbols even where the study used another organism, and not in the table's order.

Column: Table3.CSV--ENSEMBL
Caption: Click here for additional data file
Genes (1318): A2ML1, A3GALT2, AADAC, AADACL2, AADACL3, AASDHPPT, ABCA13, ABCA8, ABCB10, ABCB11, ABCC11, ABCC12, ABCC4, ABCE1, ABCG1, ABHD12, ABHD18, ABTB3, ACBD3, ACOXL, ACSL3, ACSM1, ACSM4, ACSM6, ACTC1, ACTL7B, ACVR2A, ADAM7, ADAMTS20, ADAMTS7, ADCY1, ADCY5, ADGB, ADGRA3, ADGRF1, AFAP1, AFG2A, AFG3L2, AGA, AGAP1, AGBL1, AGL, AGO3, AGTPBP1, AHCYL2, AKAP9, AKIRIN2, ALCAM, ALDH1A2, ALDH5A1, ALG6, ALPK1, AMN1, AMPD3, AMPH, ANAPC1, ANGPTL1, ANGPTL7, ANKFN1, ANKIB1, ANKMY2, ANKRD26, ANKRD34B, ANKRD55, ANKRD7, ANLN, ANO10, ANTXR2, AP4E1, APBA1, APBA2, APBB1IP, APBB2, APCDD1, APCS, AQP1, AQR, ARAP2, ARB2A, AREG, ARFGAP3, ARFGEF1, ARHGAP12, ARHGAP15, ARHGAP24, ARHGAP29, ARID5B, ARIH1, ARL1, ARL5B, ARMC6, ARPC2, ARSG, ASB7, ASIP, ASL, ATAD2B, ATAD5, ATG2A, ATG3, ATG7, ATOH7, ATOH8, ATP13A4, ATP1A2, ATP2C2, ATP8A2, ATP8B4, ATP9B, ATR, AZIN1, B3GALT1, B3GLCT, BAALC, BAIAP3, BANK1, BASP1, BATF, BAZ1A, BAZ2B, BBS10, BBX, BCAS2, BCAS3, BCKDHB, BCL11B, BCL2L11, BCL6, BCL9, BCLAF1, BDH1, BDKRB2, BDNF, BDP1, BHLHA9, BICD2, BIVM, BLCAP, BLTP1, BLTP3B, BOD1, BRCA2, BRF2, BTBD9, BTC, BTG4, BTNL8, BUB1, C10orf53, C10orf67, C16orf95, C19orf47, C20orf204, C2CD4B, C3orf70, CA6, CAB39, CACNA1D, CACNB2, CACNB4, CADM4, CALN1, CAMKMT, CAMTA1, CAP2, CAPN13, CAST, CATSPERE, CBLB, CBLIF, CBR4, CCDC124, CCDC125, CCDC141, CCDC146, CCDC148, CCDC150, CCDC158, CCDC163, CCDC170, CCDC185, CCDC25, CCDC66, CCDC88A, CCDC91, CCK, CCL20, CCND1, CCNT1, CCNY, CCR3, CCR9, CCSER1, CCT6B, CD177, CD180, CD200R1L, CD300LB, CD38, CD5, CDC23, CDC7, CDCA7, CDCA7L, CDK11B, CDK14, CDK5R1, CDK5RAP2, CDK7, CDK8, CDKAL1, CDKN3, CEACAM6, CEACAM8, CEBPG, CEBPZ, CELF3, CENPK, CEP128, CEP164, CEP170, CEP350, CEP97, CFAP20DC, CFAP418, CFAP52, CFAP69, CFAP90, CHCHD3, CHD1, CHD7, CHDH, CHMP2B, CHMP3, CHMP5, CHST1, CHSY3, CIB4, CKAP5, CLASP2, CLCA4, CLDN18, CLDN23, CLEC9A, CLINT1, CLIP1, CLMB, CLPX, CLRN1, CLTCL1, CMTM8, CMYA5, CNR1, CNTN1, CNTNAP2, COG2, COL13A1, COL14A1, COL21A1, COL23A1, COL4A1, COLGALT2, COMMD1, COMMD10, COMMD4, COPRS, COPS8, CORIN, COX7A2, CPA6, CPB2, CPD, CPM, CPNE4, CPNE8, CPQ, CR1, CRACDL, CREB5, CREM, CRISP1, CRY1, CRY2, CSNK1A1L, CSNK1G1, CTDP1, CTHRC1, CTNNA1, CTSC, CTU1, CUL3, CUTC, CWC22, CWC27, CWF19L2, CXCL17, CXCL6, CXCL8, CXCR4, CXCR6, CYCS, CYP19A1, CYP2J2, CYP2R1, CYP3A5, CYP3A7-CYP3A51P, CYP4F2, CYP4F8, CYP7B1, CYRIA, DAB2, DACH1, DAOA, DAW1, DBF4, DCAF10, DCLRE1A, DCP1B, DCT, DDI1, DDX10, DDX31, DEFA1, DEFB1, DENND1B, DENND2A, DESI2, DHRS7, DHRS7B, DHRS9, DHX40, DIAPH3, DICER1, DIRAS2, DIS3L2, DLG1, DMAC1, DMXL2, DNAAF11, DNAJA2, DNAJC1, DNAJC13, DNAJC15, DNAJC25, DNMBP, DNTTIP2, DOCK10, DOCK2, DOCK4, DPYD, DPYSL2, DPYSL3, DRGX, DSC1, DSE, DSP, DTHD1, DUS2, DUS4L, DUSP16, DUSP4, DYM, DYNC1I2, DYNC1LI1, DYNC2LI1, DYRK1A, DYSF, DZIP1, EAPP, EBF2, EBPL, EDAR, EEA1, EEF1AKMT1, EEF1G, EEF2KMT, EEPD1, EFCAB14, EFNA5, EFR3A, EGLN1, EGR2, EIF2AK4, EIF3E, EIF3L, EIF4E, EIF5A2, EIF5B, EIPR1, ELL2, ELP1, EMB, EMC2, EMC7, EML1, ENAH, ENOPH1, ENPP2, ENPP6, EPB41L4B, EPC2, EPHA4, EPM2A, EPSTI1, ERCC3, ERCC6, ERLIN1, ERP29, ERRFI1, ESCO2, ESR1, ETNPPL, ETS1, ETV1, ETV3L, EXOC1, EXOC4, EXOC5, EXOC6, F13B, FAAH, FABP12, FAF1, FAM110B, FAM120B, FAM135B, FAM163A, FAM171B, FAM174A, FAM177A1, FAM181B, FAM193B, FAM222A, FAM227B, FAM47E-STBD1, FAM8A1, FAR1, FBH1, FBN1, FBN2, FBXL17, FBXL5, FBXO10, FBXO38, FBXW11, FCAR, FCGR1A, FCGR3B, FDX1, FEM1C, FEZ2, FGF7, FGGY, FHIT, FIBCD1, FIGN, FKTN, FLNB, FLRT2, FLT3, FOCAD, FOLR3, FOS, FOXJ2, FOXL3, FOXN2, FOXO1, FOXP1, FPR1, FRAS1, FREM3, FRMD3, FRY, FSAF1, FSD1L, FTO, FXR1, FZD5, G2E3, G3BP2, GAB1, GAD2, GADL1, GALNT10, GALNT3, GALNT7, GAPVD1, GARIN2, GAS7, GASK1B, GATA3, GBA3, GCA, GCLC, GCLM, GFI1, GFPT2, GFRA1, GHSR, GIGYF2, GIN1, GINS3, GJA10, GJB6, GK5, GLDN, GLP2R, GLT1D1, GNA14, GNAQ, GNG10, GOLGA7, GOLGA7B, GOLGB1, GOT2, GPD1L, GPHRA, GPR149, GPR151, GPR156, GPR25, GPR52, GPRIN2, GREB1L, GRHPR, GSDMC, GTF2B, GUCY2C, GXYLT1, GYPC, GZMB, H4C16, H6PD, HAAO, HADHB, HAS3, HBS1L, HDAC4, HDDC2, HEATR5B, HEATR6, HECTD1, HECTD2, HELLS, HELQ, HELT, HEMK2, HESX1, HGF, HGSNAT, HHLA1, HIVEP1, HLX, HMGA2, HNRNPA3, HORMAD2, HPCAL4, HPGD, HPS5, HRH2, HRH4, HS6ST3, HSD17B13, HSD17B2, HSD17B7, HSPD1, HTRA3, HTT, HVCN1, IBTK, ICA1L, ICOS, IDE, IFIT2, IFNA14, IFNG, IFT27, IGSF23, IHO1, IKZF2, IL1R1, IL1R2, IL20RB, IL22RA2, INA, ING1, ING4, INO80, INSC, INSIG2, INSL6, INTS10, IPCEF1, IPO11, IQGAP1, IQSEC1, IRF8, IRGC, IRX1, IRX6, ITCH, ITGA1, ITGA8, ITGBL1, ITPR2, ITSN1, IYD, KANK1, KANSL1L, KAT14, KAT6A, KAT6B, KATNBL1, KBTBD11, KBTBD6, KBTBD7, KCNAB1, KCNH7, KCNJ2, KCNV2, KCTD12, KDM3A, KIAA0825, KIAA1549L, KIAA1755, KIAA2012, KIF13A, KIF14, KIF26B, KIZ, KL, KLF10, KLF4, KLF5, KLF6, KLF7, KLHL20, KLHL25, KLHL29, KLHL32, KNTC1, KRTAP10-8, KSR2, KTN1, KY, LARP1B, LCLAT1, LCORL, LDB2, LHX2, LIN7A, LINS1, LNPEP, LNPK, LPCAT2, LPGAT1, LPL, LPP, LRCH1, LRIG1, LRMDA, LRP2, LRRC75B, LRRN1, LTN1, LVRN, LY96, LYPD6B, MACF1, MACIR, MAP10, MAP1LC3A, MAP3K1, MAP4, MAP4K4, MAPRE2, MARCHF8, MARCKS, MASP1, MAST4, MAT2B, MB21D2, MBL2, MBOAT2, MBP, MCOLN3, MDH1, MDH2, MED21, MEIS1, MEOX2, MEP1A, METTL4, MEX3B, MFSD1, MGAM, MGAT4A, MIMS1, MINAR1, MINDY4, MIOS, MKLN1, MME, MMP8, MMS22L, MOBP, MPC1, MPEG1, MPHOSPH9, MPP4, MPP7, MRPL30, MRPS21, MRPS22, MRPS5, MS4A2, MS4A4A, MS4A6A, MSANTD1, MSMO1, MSRA, MSRB3, MSX1, MTCH2, MTERF2, MTHFD2, MTMR14, MTMR7, MTUS1, MTX2, MUCL1, MYBPC3, MYCBP2, MYEOV, MYL10, MYLIP, MYO10, MYO16, MYSM1, NARS2, NAT8, NAV2, NCALD, NCF2, NDFIP2, NDRG1, NDRG4, NDST3, NDUFA10, NDUFA9, NDUFAF5, NDUFAF7, NEB, NEDD4, NEK7, NEK9, NEMF, NETO2, NF2, NFATC4, NGLY1, NINL, NIPAL2, NKIRAS1, NKX2-6, NLN, NMBR, NOAZFP, NOCT, NOS1, NPVF, NR2F2, NR5A2, NRBP1, NSG1, NSMCE3, NT5C2, NTF3, NTM, NUDT1, NUP37, NWD1, NXPE4, OC90, ODAD2, OGFRL1, OIP5, OLFM4, OLFML2B, OLIG3, OMA1, OR10K2, OR10P1, OR10V1, OR4E2, OR52K1, OR52K2, OR52W1, ORC2, OS9, OSBP, OSBPL1A, OSTF1, OSTM1, OTOA, OTUD3, OTULINL, OTX1, OVOL2, OXA1L, OXSR1, P2RY1, PAAF1, PABPC1L, PACS1, PADI2, PAK1, PAM, PAQR5, PARP12, PARP15, PARP8, PATJ, PAX3, PBRM1, PCBD1, PCBP3, PCNX1, PCSK1, PCSK5, PCSK9, PCTP, PDCD6IP, PDE10A, PDE1C, PDE4D, PDE7A, PDE8B, PDE9A, PDS5B, PDSS1, PDYN, PELI2, PER2, PFDN1, PFKFB2, PFKFB4, PGAP2, PGD, PGK2, PGM3, PHACTR3, PHAF1, PHETA1, PHF3, PHLDA1, PHLDB2, PHTF1, PIAS1, PIEZO2, PIGC, PIGK, PIGU, PIP5K1B, PITPNM3, PIWIL4, PKD2L1, PKIB, PKN2, PKP4, PLA2G4A, PLAC8, PLBD1, PLCD1, PLCL1, PLD1, PLEKHA7, PLEKHM3, PLET1, PLN, PMFBP1, PMS1, PNN, PNRC1, POLN, POT1, PPA2, PPARG, PPFIA2, PPIG, PPM1B, PPP1R17, PPP2R5C, PPP4R2, PPP4R3B, PRDM1, PRDM2, PRELID3A, PRELID3B, PREPL, PREX2, PRKCE, PRKCH, PROKR2, PRORP, PRRC2C, PRTFDC1, PSD4, PSMA1, PSMC3IP, PSMD7, PSTPIP1, PTCD2, PTF1A, PTGER2, PTGIS, PTPRC, PTPRE, PTPRJ, PTPRO, PYM1, QTMAN, RAB11A, RAB18, RAB2B, RAB6A, RABGAP1L, RABGEF1, RAD50, RAD51AP2, RAD51C, RAD51D, RAG2, RALGAPA1, RALGAPA2, RANBP17, RANBP6, RAP2B, RAPGEF4, RAPGEF6, RARS2, RASA1, RASGRF2, RASGRP1, RASSF9, RB1, RB1CC1, RBAK-RBAKDN, RBBP8, RBM27, RBPJ, RBSN, RCC1, RCHY1, RDH10, RDH14, RDH16, REG3G, REL, RELL1, RFTN2, RFX3, RFX8, RGMA, RGS1, RGS5, RIMKLB, RIMS2, RIOK1, RIPK2, RNASE2, RNF141, RNF144A, RNF145, RNF146, RNF2, RNF217, RNF7, RNGTT, RNLS, RPA3, RPAP3, RPE65, RPEL1, RPS6KA2, RPS6KC1, RPTOR, RRAGC, RSPO2, RSRC1, RTN4IP1, RTTN, RUMY1, RUNDC3B, RUNX1, RUNX2, S1PR1, SAMD5, SAMSN1, SAP18, SARM1, SBF2, SBSPON, SCAPER, SCARA5, SCEL, SCG2, SCG3, SCMH1, SCN3B, SCN9A, SCP2, SDAD1, SDK1, SEC11C, SEC16B, SEC31B, SECISBP2L, SEMA5A, SEMA6A, SERAC1, SERINC2, SERPINA6, SERPINB2, SERPINB3, SESTD1, SETX, SFI1, SFRP1, SFSWAP, SFTPA2, SGK1, SGK3, SGMS2, SH2D4B, SH3GLB1, SH3RF2, SHOC1, SINHCAF, SIPA1L2, SKA1, SLAIN1, SLC12A2, SLC14A2, SLC16A10, SLC16A7, SLC17A5, SLC18A1, SLC19A3, SLC1A3, SLC25A16, SLC28A3, SLC2A13, SLC2A5, SLC30A6, SLC35A3, SLC35F2, SLC35F3, SLC35F5, SLC38A10, SLC38A4, SLC39A11, SLC39A8, SLC3A1, SLC44A3, SLC45A4, SLC4A7, SLC7A7, SLC8A1, SLC9A2, SLC9A4, SLCO5A1, SMAD6, SMARCA5, SMARCC1, SMG5, SMIM11, SMIM14, SMIM15, SMIM20, SMIM8, SMPD2, SNRNP48, SNTB1, SNX13, SNX18, SOCS7, SORCS1, SORL1, SPAG4, SPDYC, SPEF2, SPG21, SPIDR, SPIRE2, SPMIP10, SPOCD1, SPTAN1, SPTLC1, SQOR, SRBD1, SRCIN1, SRI, SRP72, SRRM3, SSB, SSH2, SSR3, SSTR1, ST3GAL1, ST3GAL6, ST6GALNAC3, STAMBPL1, STARD9, STAT4, STAU2, STBD1, STIM2, STIMATE, STK17B, STK25, STK3, STK32A, STK33, STK35, STMND1, STN1, STOX2, STRADA, STRBP, STX3, STX6, SUCLG2, SUCO, SUGCT, SUGP2, SULT1B1, SULT1E1, SUN5, SUPT3H, SUSD1, SUZ12, SV2B, SVIL, SVIP, SWAP70, SYN2, SYNDIG1L, SYNE1, SYNPO2, TACC2, TAF15, TAF2, TAF3, TANC2, TANGO6, TAS2R7, TASP1, TAT, TAX1BP1, TBC1D2, TBC1D5, TCF12, TCF24, TCF7, TCN1, TCP11L2, TDP1, TEKT5, TENT5A, TERF1, TESPA1, TET2, TEX101, TFAM, TFDP2, TGFA, TGFBR2, THBS1, THBS4, THSD7A, TIMELESS, TIMP4, TLCD4, TLE4, TLX3, TM4SF18, TM9SF2, TMCO5A, TMEM100, TMEM131, TMEM154, TMEM158, TMEM168, TMEM170B, TMEM181, TMEM182, TMEM212, TMEM217, TMEM230, TMEM273, TMEM72, TMEM81, TMTC2, TMX1, TNFSF8, TNKS2, TOMM6, TP53INP2, TPRG1, TRIB1, TRIM36, TRIM69, TRIM71, TRIQK, TRPM1, TRPM2, TRPM7, TRPS1, TSC22D2, TSEN2, TSG101, TSN, TSNARE1, TSNAX, TSPAN12, TSPYL6, TTK, TTLL5, TTN, TXNDC9, TXNL1, TYROBP, TYW1, TYW1B, UBA2, UBA6, UBAP1, UBE2E3, UBR5, UBXN11, UBXN2B, UBXN4, UCN3, UEVLD, UFL1, UPK1B, URI1, USP36, USP4, USP54, UTP18, UTRN, VAPA, VEPH1, VPS13A, VPS13B, VPS33B, VPS4A, VPS4B, VPS8, VRK1, VSTM1, VWA3B, WDFY3, WDPCP, WDR11, WDR27, WDR47, WDR64, WLS, WNT8B, WWC1, WWOX, WWP1, YIPF5, YME1L1, YPEL1, YPEL5, YTHDC2, ZAP70, ZBTB20, ZC3H13, ZC3H6, ZC3HC1, ZCCHC4, ZCWPW2, ZDHHC14, ZFAND5, ZFAT, ZFHX3, ZFP2, ZFP36L1, ZFYVE26, ZFYVE9, ZHX1, ZMYND11, ZNF146, ZNF180, ZNF189, ZNF217, ZNF292, ZNF337, ZNF35, ZNF445, ZNF521, ZNF557, ZNF558, ZNF608, ZNF644, ZNF648, ZNF680, ZNF770, ZNF777, ZNF780A, ZNF782, ZNF799, ZNF83

Column: Table3.CSV--SYMBOL
Caption: Click here for additional data file
Genes (1314): A2ML1, A3GALT2, AADAC, AADACL2, AADACL3, AASDHPPT, ABCA13, ABCA8, ABCB10, ABCB11, ABCC11, ABCC12, ABCC4, ABCE1, ABCG1, ABHD12, ABHD18, ABTB3, ACBD3, ACOXL, ACSL3, ACSM1, ACSM4, ACSM6, ACTC1, ACTL7B, ACVR2A, ADAM7, ADAMTS20, ADAMTS7, ADCY1, ADCY5, ADGB, ADGRA3, ADGRF1, AFAP1, AFG2A, AFG3L2, AGA, AGAP1, AGBL1, AGL, AGO3, AGTPBP1, AHCYL2, AKAP9, AKIRIN2, ALCAM, ALDH1A2, ALDH5A1, ALG6, ALPK1, AMN1, AMPD3, AMPH, ANAPC1, ANGPTL1, ANGPTL7, ANKFN1, ANKIB1, ANKMY2, ANKRD26, ANKRD34B, ANKRD55, ANKRD7, ANLN, ANO10, ANTXR2, AP4E1, APBA1, APBA2, APBB1IP, APBB2, APCDD1, APCS, AQP1, AQR, ARAP2, ARB2A, AREG, ARFGAP3, ARFGEF1, ARHGAP12, ARHGAP15, ARHGAP24, ARHGAP29, ARID5B, ARIH1, ARL1, ARL5B, ARMC6, ARPC2, ARSG, ASB7, ASIP, ASL, ATAD2B, ATAD5, ATG2A, ATG3, ATG7, ATOH7, ATOH8, ATP13A4, ATP1A2, ATP2C2, ATP8A2, ATP8B4, ATP9B, ATR, AZIN1, B3GALT1, B3GLCT, BAALC, BAIAP3, BANK1, BASP1, BATF, BAZ1A, BAZ2B, BBS10, BBX, BCAS2, BCAS3, BCKDHB, BCL11B, BCL2L11, BCL6, BCL9, BCLAF1, BDH1, BDKRB2, BDNF, BDP1, BHLHA9, BICD2, BIVM, BLCAP, BLTP1, BLTP3B, BOD1, BRCA2, BRF2, BTBD9, BTC, BTG4, BTNL8, BUB1, C10orf53, C10orf67, C16orf95, C19orf47, C20orf204, C2CD4B, C3orf70, CA6, CAB39, CACNA1D, CACNB2, CACNB4, CADM4, CALN1, CAMKMT, CAMTA1, CAP2, CAPN13, CASP12, CAST, CATSPERE, CBLB, CBLIF, CBR4, CCDC124, CCDC125, CCDC141, CCDC146, CCDC148, CCDC150, CCDC158, CCDC163, CCDC170, CCDC185, CCDC25, CCDC66, CCDC88A, CCDC91, CCK, CCL20, CCND1, CCNT1, CCNY, CCR3, CCR9, CCSER1, CCT6B, CD177, CD180, CD200R1L, CD300LB, CD38, CD5, CDC23, CDC7, CDCA7, CDCA7L, CDK11B, CDK14, CDK5R1, CDK5RAP2, CDK7, CDK8, CDKAL1, CDKN3, CEACAM6, CEACAM8, CEBPG, CEBPZ, CELF3, CENPK, CEP128, CEP164, CEP170, CEP350, CEP97, CFAP20DC, CFAP418, CFAP52, CFAP69, CFAP90, CHCHD3, CHD1, CHD7, CHDH, CHMP2B, CHMP3, CHMP5, CHST1, CHSY3, CIB4, CKAP5, CLASP2, CLCA4, CLDN18, CLDN23, CLEC9A, CLINT1, CLIP1, CLMB, CLPX, CLRN1, CLTCL1, CMTM8, CMYA5, CNR1, CNTN1, CNTNAP2, COG2, COL13A1, COL14A1, COL21A1, COL23A1, COL4A1, COLGALT2, COMMD1, COMMD10, COMMD4, COPRS, COPS8, CORIN, COX7A2, CPA6, CPB2, CPD, CPM, CPNE4, CPNE8, CPQ, CR1, CRACDL, CREB5, CREM, CRISP1, CRY1, CRY2, CSNK1A1L, CSNK1G1, CTDP1, CTHRC1, CTNNA1, CTSC, CTU1, CUL3, CUTC, CWC22, CWC27, CWF19L2, CXCL17, CXCL6, CXCL8, CXCR4, CXCR6, CYCS, CYP19A1, CYP2J2, CYP2R1, CYP3A5, CYP3A7-CYP3A51P, CYP4F2, CYP4F8, CYP7B1, CYRIA, DAB2, DACH1, DAOA, DAW1, DBF4, DCAF10, DCLRE1A, DCP1B, DCT, DDI1, DDX10, DDX31, DEFA1, DEFB1, DENND1B, DENND2A, DESI2, DHRS7, DHRS7B, DHRS9, DHX40, DIAPH3, DICER1, DIRAS2, DIS3L2, DLG1, DMAC1, DMXL2, DNAAF11, DNAJA2, DNAJC1, DNAJC13, DNAJC15, DNAJC25, DNMBP, DNTTIP2, DOCK10, DOCK2, DOCK4, DPYD, DPYSL2, DPYSL3, DRGX, DSC1, DSE, DSP, DTHD1, DUS2, DUS4L, DUSP16, DUSP4, DYM, DYNC1I2, DYNC1LI1, DYNC2LI1, DYRK1A, DYSF, DZIP1, EAPP, EBF2, EBPL, EDAR, EEA1, EEF1AKMT1, EEF1G, EEF2KMT, EEPD1, EFCAB14, EFNA5, EFR3A, EGLN1, EGR2, EIF2AK4, EIF3E, EIF3L, EIF4E, EIF5A2, EIF5B, EIPR1, ELL2, ELP1, EMB, EMC2, EMC7, EML1, ENAH, ENOPH1, ENPP2, ENPP6, EPB41L4B, EPC2, EPHA4, EPM2A, EPSTI1, ERCC3, ERCC6, ERLIN1, ERP29, ERRFI1, ESCO2, ESR1, ETNPPL, ETS1, ETV1, ETV3L, EXOC1, EXOC4, EXOC5, EXOC6, F13B, FAAH, FABP12, FAF1, FAM110B, FAM120B, FAM135B, FAM163A, FAM171B, FAM174A, FAM177A1, FAM181B, FAM193B, FAM222A, FAM227B, FAM47E-STBD1, FAM8A1, FAR1, FBH1, FBN1, FBN2, FBXL17, FBXL5, FBXO10, FBXO38, FBXW11, FCAR, FCGR1A, FCGR3B, FDX1, FEM1C, FEZ2, FGF7, FGGY, FHIT, FIBCD1, FIGN, FKTN, FLNB, FLRT2, FLT3, FOCAD, FOLR3, FOS, FOXJ2, FOXN2, FOXO1, FOXP1, FPR1, FRAS1, FREM3, FRMD3, FRY, FSAF1, FSD1L, FTO, FXR1, FZD5, G2E3, G3BP2, GAB1, GAD2, GADL1, GALNT10, GALNT3, GALNT7, GAPVD1, GARIN2, GAS7, GASK1B, GATA3, GBA3, GCA, GCLC, GCLM, GFI1, GFPT2, GFRA1, GHSR, GIGYF2, GIN1, GINS3, GJA10, GJB6, GK5, GLDN, GLP2R, GLT1D1, GNA14, GNAQ, GNG10, GOLGA7, GOLGA7B, GOLGB1, GOT2, GPD1L, GPHRA, GPR149, GPR151, GPR156, GPR25, GPR52, GPRIN2, GREB1L, GRHPR, GSDMC, GTF2B, GUCY2C, GXYLT1, GYPC, GZMB, H6PD, HAAO, HADHB, HAS3, HBS1L, HDAC4, HDDC2, HEATR5B, HEATR6, HECTD1, HECTD2, HELLS, HELQ, HELT, HEMK2, HESX1, HGF, HGSNAT, HHLA1, HIVEP1, HLX, HMGA2, HNRNPA3, HORMAD2, HPCAL4, HPGD, HPS5, HRH2, HRH4, HS6ST3, HSD17B13, HSD17B2, HSD17B7, HSPD1, HTRA3, HTT, HVCN1, IBTK, ICA1L, ICOS, IDE, IFIT2, IFNA14, IFNG, IFT27, IGSF23, IHO1, IKZF2, IL1R1, IL1R2, IL20RB, IL22RA2, INA, ING1, ING4, INO80, INSC, INSIG2, INSL6, INTS10, IPCEF1, IPO11, IQGAP1, IQSEC1, IRF8, IRGC, IRX1, IRX6, ITCH, ITGA1, ITGA8, ITGBL1, ITPR2, ITSN1, IYD, KANK1, KANSL1L, KAT14, KAT6A, KAT6B, KATNBL1, KBTBD11, KBTBD6, KBTBD7, KCNAB1, KCNH7, KCNJ2, KCNV2, KCTD12, KDM3A, KIAA0825, KIAA1549L, KIAA1755, KIAA2012, KIF13A, KIF14, KIF26B, KIZ, KL, KLF10, KLF4, KLF5, KLF6, KLF7, KLHL20, KLHL25, KLHL29, KLHL32, KNTC1, KRTAP10-8, KSR2, KTN1, KY, LARP1B, LCLAT1, LCORL, LDB2, LHX2, LIN7A, LINS1, LNPEP, LNPK, LPCAT2, LPGAT1, LPL, LPP, LRCH1, LRIG1, LRMDA, LRP2, LRRC75B, LRRN1, LTN1, LVRN, LY96, LYPD6B, MACF1, MACIR, MAP10, MAP1LC3A, MAP3K1, MAP4, MAP4K4, MAPRE2, MARCHF8, MARCKS, MASP1, MAST4, MAT2B, MB21D2, MBL2, MBOAT2, MBP, MCOLN3, MDH1, MDH2, MED21, MEIS1, MEOX2, MEP1A, METTL4, MEX3B, MFSD1, MGAM, MGAT4A, MIMS1, MINAR1, MINDY4, MIOS, MKLN1, MME, MMP8, MMS22L, MOBP, MPC1, MPEG1, MPHOSPH9, MPP4, MPP7, MRPL30, MRPS21, MRPS22, MRPS5, MS4A2, MS4A4A, MS4A6A, MSANTD1, MSMO1, MSRA, MSRB3, MSX1, MTCH2, MTERF2, MTHFD2, MTMR14, MTMR7, MTUS1, MTX2, MUCL1, MYBPC3, MYCBP2, MYEOV, MYL10, MYLIP, MYO10, MYO16, MYSM1, NARS2, NAT8, NAV2, NCALD, NCF2, NDFIP2, NDRG1, NDRG4, NDST3, NDUFA10, NDUFA9, NDUFAF5, NDUFAF7, NEB, NEDD4, NEK7, NEK9, NEMF, NETO2, NF2, NFATC4, NGLY1, NINL, NIPAL2, NKIRAS1, NKX2-6, NLN, NMBR, NOAZFP, NOCT, NOS1, NPVF, NR2F2, NR5A2, NRBP1, NSG1, NSMCE3, NT5C2, NTF3, NTM, NUDT1, NUP37, NWD1, NXPE4, OC90, ODAD2, OGFRL1, OIP5, OLFM4, OLFML2B, OLIG3, OMA1, OR10K2, OR10P1, OR10V1, OR4E2, OR52K1, OR52K2, OR52W1, ORC2, OS9, OSBP, OSBPL1A, OSTF1, OSTM1, OTOA, OTUD3, OTULINL, OTX1, OVOL2, OXA1L, OXSR1, P2RY1, PAAF1, PABPC1L, PACS1, PADI2, PAK1, PAM, PAQR5, PARP12, PARP15, PARP8, PATJ, PAX3, PBRM1, PCBD1, PCBP3, PCNX1, PCSK1, PCSK5, PCSK9, PCTP, PDCD6IP, PDE10A, PDE1C, PDE4D, PDE7A, PDE8B, PDE9A, PDS5B, PDSS1, PDYN, PELI2, PER2, PFDN1, PFKFB2, PFKFB4, PGAP2, PGD, PGK2, PGM3, PHACTR3, PHAF1, PHETA1, PHF3, PHLDA1, PHLDB2, PHTF1, PIAS1, PIEZO2, PIGC, PIGK, PIGU, PIP5K1B, PITPNM3, PIWIL4, PKD2L1, PKIB, PKN2, PKP4, PLA2G4A, PLAC8, PLBD1, PLCD1, PLCL1, PLD1, PLEKHA7, PLEKHM3, PLET1, PLN, PMFBP1, PMS1, PNN, PNRC1, POLN, POT1, PPA2, PPARG, PPFIA2, PPIG, PPM1B, PPP1R17, PPP2R5C, PPP4R2, PPP4R3B, PRDM1, PRDM2, PRELID3A, PRELID3B, PREPL, PREX2, PRKCE, PRKCH, PROKR2, PRORP, PRRC2C, PRTFDC1, PSD4, PSMA1, PSMC3IP, PSMD7, PSTPIP1, PTCD2, PTF1A, PTGER2, PTGIS, PTPRC, PTPRE, PTPRJ, PTPRO, PYM1, QTMAN, RAB11A, RAB18, RAB2B, RAB6A, RABGAP1L, RABGEF1, RAD50, RAD51AP2, RAD51C, RAD51D, RAG2, RALGAPA1, RALGAPA2, RANBP17, RANBP6, RAP2B, RAPGEF4, RAPGEF6, RARS2, RASA1, RASGRF2, RASGRP1, RASSF9, RB1, RB1CC1, RBAK-RBAKDN, RBBP8, RBM27, RBPJ, RBSN, RCC1, RCHY1, RDH10, RDH14, RDH16, REG3G, REL, RELL1, RFTN2, RFX3, RFX8, RGMA, RGS1, RGS5, RIMKLB, RIMS2, RIOK1, RIPK2, RNASE2, RNF141, RNF144A, RNF145, RNF146, RNF2, RNF217, RNF7, RNGTT, RNLS, RPA3, RPAP3, RPE65, RPEL1, RPS6KA2, RPS6KC1, RPTOR, RRAGC, RSPO2, RSRC1, RTN4IP1, RTTN, RUMY1, RUNDC3B, RUNX2, S1PR1, SAMD5, SAP18, SARM1, SBF2, SBSPON, SCAPER, SCARA5, SCEL, SCG2, SCG3, SCMH1, SCN3B, SCN9A, SCP2, SDAD1, SDK1, SEC11C, SEC16B, SEC31B, SECISBP2L, SEMA5A, SEMA6A, SERAC1, SERINC2, SERPINA6, SERPINB2, SERPINB3, SESTD1, SETX, SFI1, SFRP1, SFSWAP, SFTPA2, SGK1, SGMS2, SH2D4B, SH3GLB1, SH3RF2, SHOC1, SINHCAF, SIPA1L2, SKA1, SLAIN1, SLC12A2, SLC14A2, SLC16A10, SLC16A7, SLC17A5, SLC18A1, SLC19A3, SLC1A3, SLC25A16, SLC28A3, SLC2A13, SLC2A5, SLC30A6, SLC35A3, SLC35F2, SLC35F3, SLC35F5, SLC38A10, SLC38A4, SLC39A11, SLC39A8, SLC3A1, SLC44A3, SLC45A4, SLC4A7, SLC7A7, SLC8A1, SLC9A2, SLC9A4, SLCO5A1, SMAD6, SMARCA5, SMARCC1, SMG5, SMIM11, SMIM14, SMIM15, SMIM20, SMIM8, SMPD2, SNRNP48, SNTB1, SNX13, SNX18, SOCS7, SORCS1, SORL1, SPAG4, SPDYC, SPEF2, SPG21, SPIDR, SPIRE2, SPMIP10, SPOCD1, SPTAN1, SPTLC1, SQOR, SRBD1, SRCIN1, SRI, SRP72, SRRM3, SSB, SSH2, SSR3, SSTR1, ST3GAL1, ST3GAL6, ST6GALNAC3, STAMBPL1, STARD9, STAT4, STAU2, STBD1, STIM2, STIMATE, STK17B, STK25, STK3, STK32A, STK33, STK35, STMND1, STN1, STOX2, STRADA, STRBP, STX3, STX6, SUCLG2, SUCO, SUGCT, SUGP2, SULT1B1, SULT1E1, SUN5, SUPT3H, SUSD1, SUZ12, SV2B, SVIL, SVIP, SWAP70, SYN2, SYNDIG1L, SYNE1, SYNPO2, TACC2, TAF15, TAF2, TAF3, TANC2, TANGO6, TAS2R7, TASP1, TAT, TAX1BP1, TBC1D2, TBC1D5, TCF12, TCF24, TCF7, TCN1, TCP11L2, TDP1, TEKT5, TENT5A, TERF1, TESPA1, TET2, TEX101, TFAM, TFDP2, TGFA, TGFBR2, THBS1, THBS4, THSD7A, TIMELESS, TIMP4, TLCD4, TLE4, TLX3, TM4SF18, TM9SF2, TMCO5A, TMEM100, TMEM131, TMEM154, TMEM158, TMEM168, TMEM170B, TMEM181, TMEM182, TMEM212, TMEM217, TMEM230, TMEM273, TMEM72, TMEM81, TMTC2, TMX1, TNFSF8, TNKS2, TOMM6, TP53INP2, TPRG1, TRIB1, TRIM36, TRIM69, TRIM71, TRIQK, TRPM1, TRPM2, TRPM7, TRPS1, TSC22D2, TSEN2, TSG101, TSN, TSNARE1, TSNAX, TSPAN12, TSPYL6, TTK, TTLL5, TTN, TXNDC9, TXNL1, TYROBP, TYW1, TYW1B, UBA2, UBA6, UBAP1, UBE2E3, UBR5, UBXN11, UBXN2B, UBXN4, UCN3, UEVLD, UFL1, UPK1B, URI1, USP36, USP4, USP54, UTP18, UTRN, VAPA, VEPH1, VPS13A, VPS13B, VPS33B, VPS4A, VPS4B, VPS8, VRK1, VSTM1, VWA3B, WDFY3, WDPCP, WDR11, WDR27, WDR47, WDR64, WLS, WNT8B, WWC1, WWOX, WWP1, YIPF5, YME1L1, YPEL1, YPEL5, YTHDC2, ZAP70, ZBTB20, ZC3H13, ZC3H6, ZC3HC1, ZCCHC4, ZCWPW2, ZDHHC14, ZFAND5, ZFAT, ZFHX3, ZFP2, ZFP36L1, ZFYVE26, ZFYVE9, ZHX1, ZMYND11, ZNF146, ZNF180, ZNF189, ZNF217, ZNF292, ZNF337, ZNF35, ZNF445, ZNF521, ZNF557, ZNF558, ZNF608, ZNF644, ZNF648, ZNF680, ZNF770, ZNF777, ZNF780A, ZNF782, ZNF799, ZNF83

Column: Table5.CSV--ENSEMBL; Table5.CSV--SYMBOL
Caption: Click here for additional data file
Genes (700): A2ML1, AADACL3, AASDHPPT, ABCA1, ABCC4, ABCD3, ABL1, ABLIM2, ACKR4, ACO2, ACSF3, ACSL3, ACVR1, ADAM22, ADARB1, ADGRL3, AFM, AGL, AGPAT5, AGTPBP1, AHI1, AIRIM, AK9, AKAP6, AKT3, ALCAM, ALDH1A2, ALDH3B2, ALK, ALOX5, ALPP, AMZ2, ANGPTL3, ANK3, ANKRD17, ANKRD22, ANKRD42, ANKRD44, ANKS3, ANO10, APBB1IP, APC, APIP, ARFGEF2, ARHGAP15, ARHGAP18, ARHGAP25, ARHGDIB, ARHGEF10, ARHGEF28, ARL4A, ARMC12, ASH2L, ATAD2B, ATG16L2, ATG5, ATOSA, ATP11B, ATP13A3, ATP2C1, ATP6V1G3, ATP7B, ATP8A1, ATP8B4, ATRN, ATXN7L1, B4GALT6, BARHL2, BAZ1A, BBIP1, BCAR3, BCAS3, BCL2, BCL2A1, BFSP2, BIRC6, BLM, BMAL2, BRD4, BTAF1, BTBD9, C1QTNF3, C1QTNF8, C1orf53, C1orf74, C1orf87, C2orf76, CA3, CACNA1E, CACNG4, CAMK2A, CAMLG, CAMTA1, CAPRIN1, CAPRIN2, CAPZA2, CAVIN3, CCDC126, CCDC146, CCDC170, CCNB2, CCNYL1, CD177, CD180, CD200R1L, CD36, CD58, CD96, CDC42BPA, CDCA7L, CDIN1, CDK3, CDK8, CDKL1, CELA1, CEMIP2, CEP350, CEP57, CERS2, CFAP418, CHD2, CHD6, CHD9, CHKA, CHRM3, CHST2, CHSY1, CKAP5, CLDN1, CLEC16A, CLEC9A, CLIC5, CLMB, CMBL, CMTM8, CNTRL, COBL, COG7, COL15A1, COL28A1, COPS3, COQ2, COX11, CPEB2, CPLANE1, CPNE3, CREBBP, CRELD2, CRHBP, CRISP3, CSGALNACT1, CTNNAL1, CTSS, CYRIA, CYRIB, CYTIP, DAB2, DACH1, DAP, DCAF8, DCBLD1, DDO, DDX20, DDX23, DDX52, DDX60, DERA, DESI2, DIP2B, DIS3L2, DLG1, DMAC1, DMXL2, DNAJC10, DOCK2, DOCK5, DPYD, DRAM1, DTNA, DUSP16, DYNLL2, DYNLT5, EFCAB11, EIF2A, EIF4G3, ELOA, EPC2, EPHA3, EPHA4, EPM2AIP1, ERBIN, ERCC6L2, ERG, ERGIC1, ETF1, ETNPPL, ETS1, EVI2B, EXOC1, EXOC6B, EYA3, FAABTP, FAF1, FAH, FAIM, FAM107B, FAM133B, FAM178B, FAM20C, FAM222B, FAM241A, FAM53A, FANCF, FAR1, FARS2, FBXL17, FBXO16, FEZ2, FGF3, FGF7, FGR, FHL2, FIG4, FIGN, FNBP1, FNDC3A, FOXO3, FRMD3, FSBP, GAS1, GAS7, GBA3, GBE1, GCNT1, GK3, GLE1, GLRB, GMPR, GNG7, GOLPH3L, GORASP1, GPBP1, GPD2, GPIHBP1, GPR151, GPR22, GPR25, GRHL3, GRIN3A, GRK3, GSAP, GSTM2, H1-7, H3-3A, H3-4, HAPSTR1, HDAC9, HDC, HELT, HERPUD2, HMGCS1, HMGN4, HNRNPA2B1, HNRNPUL1, HRH2, HSD17B11, ICE1, IER5L, IFIT3, IFNAR2, IGF1R, IGF2R, IGSF6, IL13, IL16, IL1RN, IL5, IL6ST, IMMP1L, INPP4A, INSM1, INTS6, INTS9, IRF1, IRX3, ITGAL, ITGAM, ITGB8, ITSN1, ITSN2, JARID2, KBTBD12, KCNJ15, KCNJ16, KCNJ6, KCNMB2, KDF1, KIAA0930, KIAA1328, KICS2, KIDINS220, KIF26B, KIFC3, KIRREL1, KLC3, KLF12, KLHL27, KPNA1, KPNA4, KRT80, KY, L3MBTL4, LAMC2, LANCL2, LAP3, LARP1B, LHFPL2, LHFPL6, LIMA1, LIMCH1, LIPN, LMO4, LPGAT1, LPP, LRCH1, LRRC17, LRRC37B, LRRC56, MACF1, MACROH2A1, MAF, MAN1A1, MANSC1, MAP4, MAP4K5, MAPK10, MAPKAP1, MAPRE1, MARCHF8, MBD2, MBNL1, MCF2L, MCFD2, MCM8, MCUR1, MECOM, MEF2A, MEF2C, MFN2, MICAL3, MILR1, MIS18BP1, MKX, MLH1, MMD, MME, MON2, MPEG1, MPPE1, MPZL1, MRPL13, MSMB, MSRA, MSRB3, MT2A, MTF2, MTMR3, MTRR, MYEOV, MYO18B, MYO1C, MYO5A, MYRF, MYRIP, MYT1L, NAALADL2, NABP1, NAP1L1, NBAS, NCOA1, NCOA2, NCOA3, NCOR1, NCS1, NDUFS5, NEDD4, NENF, NFIC, NHLRC3, NIPAL2, NKX3-1, NMBR, NOS3, NOXRED1, NPC1, NPVF, NR2E3, NR4A2, NSUN7, NT5C2, NT5E, NUP153, NXNL2, OAT, ODF2L, OLIG1, OR9A4, ORC4, OSBPL2, OSBPL3, OSBPL9, OXTR, P2RX4, PALS1, PAQR8, PARD3, PARP11, PBX3, PCNX2, PCTP, PDCD4, PDCD6IP, PDE3A, PDE4D, PDE8A, PDIA5, PDIA6, PDLIM1, PDZD2, PDZD8, PEBP1, PELI2, PEX3, PHACTR1, PHAF1, PHLDA1, PIAS1, PICALM, PIK3C2G, PIK3C3, PIK3CA, PIK3CD, PIK3CG, PIK3R1, PLA2G12B, PLA2G4F, PLBD1, PLCB4, PLCL2, PLEKHO2, PLPP3, PLXNC1, POLG, POLR3E, POT1, POU5F2, PPCDC, PPFIA1, PPFIBP1, PPIL6, PPP2CB, PPP2R5A, PPP2R5C, PPP3CA, PPP3CB, PRDM1, PRDX1, PRDX6, PREP, PREX1, PRG2, PRICKLE1, PRICKLE2, PRKCA, PRMT2IP, PRNP, PROK2, PTGES2, PTPN4, PTPRE, PUS10, PWWP2A, PZP, QKI, RAB10, RAB3C, RAB4A, RAB5B, RAB6A, RAD52, RAF1, RALB, RALGAPA2, RALGPS2, RAPGEF6, RASSF3, RASSF5, RDH14, RECK, REV3L, RGS21, RNASE2, RNASE3, RNF152, RNF19B, RNF216, RNGTT, RORA, RPH3A, RREB1, RSRC1, RTKN2, RTN3, RUFY1, RUNX1, RUNX2, RUNX3, RYBP, S100A6, S1PR4, SACK1D, SAMD4A, SBK1, SCAP, SCAPER, SCLT1, SCTR, SDHD, SEC11A, SEC14L3, SEC61G, SECISBP2L, SEMA6C, SEMA7A, SENP2, SENP8, SEPTIN7, SETD5, SFMBT1, SFXN5, SH3BGRL2, SH3GL2, SH3GLB1, SHE, SHOC1, SIAH1, SKI, SKOR1, SLC18A2, SLC22A16, SLC22A23, SLC39A11, SLC46A3, SLC4A1, SLC4A7, SLCO4C1, SLX4IP, SMAD9, SMAP1, SMARCAD1, SMCO4, SMG9, SMIM12, SMIM32, SMTNL1, SMYD3, SNAI3, SNRK, SNTB2, SORT1, SOS1, SP100, SP110, SP2, SPG11, SPG21, SPRED2, SPTLC2, SQLE, SRGAP1, SS18L1, SSUH2, ST3GAL1, ST3GAL6, ST6GAL2, ST6GALNAC5, STAG1, STARD4, STK17B, STK32C, STK38L, STRBP, SUGCT, SUMF1, SUN5, SUPT3H, SYK, SYTL3, TAS2R30, TASP1, TATDN1, TBC1D21, TBC1D5, TBCA, TBCCD1, TBK1, TCF7L2, TDRD9, TEC, TEK, TENT5C, TEX29, TFEB, TFPI, TGOLN2, THADA, THAP9, THEM4, THUMPD2, TLR4, TM7SF3, TMED9, TMEM116, TMEM121, TMEM131, TMEM14C, TMEM252, TMEM41A, TMEM45A, TMEM74, TMPRSS12, TNC, TNFAIP3, TNRC6B, TP53I11, TRIM25, TRIM33, TRIM55, TRIM62, TRPC1, TRPM7, TRPS1, TSEN15, TSPAN13, TSPAN18, TSTD2, TTBK2, TTLL5, TTN, TUBB8, TXNDC8, TYW3, UAP1, UBE2F, UBR1, UGT2B11, UIMC1, ULK3, ULK4, USP12, USP34, USP47, USP8, UTRN, VAMP4, VAV3, VCAM1, VCL, VEZT, VKORC1L1, VPS13A, VPS13D, VPS33A, WASL, WDR70, WDR72, WIPF1, WNK1, XXYLT1, ZBBX, ZBTB10, ZBTB20, ZDHHC14, ZMYND11, ZMYND8, ZNF189, ZNF217, ZNF326, ZNF341, ZNF362, ZNF438, ZNF443, ZNF521, ZNF527, ZNF585B, ZNF644, ZNF710, ZNF76, ZNHIT6, ZRANB3
